Gene lists read by software from the paper's tables and supplementary files (Rummagene). Names were converted to human gene symbols, whatever the organism studied; row order is not kept.

Genes (6): BDKRB2, MME, F5, ACE, F12, XPNPEP2
Column: fgene-11-00690.nxml--Unnamed_5
Caption: In the original article, there was a mistake in **Table 1**  Genetic studies of acquired bradykinin-mediated angioedema (Bk-AE) published until 2018Gene(s)F12MME (top)BDKRB2XPNPEP2ACE, BDKRB2ACEF5

Paper: PMC7402326
